Paper: PMC11036361
Gene lists read by software from the paper's tables and supplementary files (Rummagene). Names were converted to human gene symbols, whatever the organism studied; row order is not kept.

Column: bc4c00007_si_001.pdf-1-S17
Genes (6): RPS17, RPS18, RPS19, RPS20, RPS21, RPS29
